Paper: PMC3778288
Gene lists read by software from the paper's tables and supplementary files (Rummagene). Names were converted to human gene symbols, whatever the organism studied; row order is not kept.

Column: bjc2013429a.nxml--Unnamed_0
Caption: this study (IC50 for receptor inhibition with in vitro kinase assays) is shown in **Table 3**  Potency of TKIs for inhibition of selected tyrosine kinase receptorsVEGFR1VEGFR2VEGFR3PDGFRαPDGFRβc-kitFlt3TIE2FGFR1
Genes (6): FGFR1 FLT1 FLT4 KDR PDGFRB TEK
